Paper: PMC3982880
Gene lists read by software from the paper's tables and supplementary files (Rummagene). Names were converted to human gene symbols, whatever the organism studied; row order is not kept.

Column: NIHMS550085-supplement-1.docx-1-Mutation
Caption: for growth inhibition at 72 hours (The complete data set is available as an **online supplement**)
Genes (14): CTNNB1 NF2 CDKN2A RB1 PIK3CA VHL PTEN STK11 EGFR TP53 SMAD4 BRAF APC MAP2K4
